Paper: PMC12246767 (part 3 of 4)
Gene lists read by software from the paper's tables and supplementary files (Rummagene). Names were converted to human gene symbols, whatever the organism studied; row order is not kept.

Column: PMIC-25-e13977-s009.xlsx-MaxQunat_Raw_data-Unnamed_2
Genes (1560): HACL1 DLG1 TGM2 ENPP6 MYH9 BPIFA1 CASTOR1 MRPS30 AKR1E2 CA8 HNRNPA2B1 GNAI1 ACAD10 ANKFY1 SKIC8 ATP2A1 PEA15 ACE PADI1 RCN3 POR NDUFA6 LSS TECTB SPTB MYLK NDUFA12 PCMT1 MAP2K1 NDUFB9 ALPL UBE2V2 CHCHD3 MVP BROX COMMD2 PAK2 PLOD2 AKR1B1 HSPB1 COL1A2 CTSZ CAPZB GLS ALDH16A1 CRAT TNNI2 EXOC8 HTRA2 LAMA2 ATP1A2 PRDX4 ETFDH FAM162A EMILIN1 SLC25A1 ABCE1 DCLK1 ILF3 PFN1 CAT UBE2K GMPR RO60 LGI3 HPRT1 HDHD2 LDB3 MTCH2 ACO2 MYO1C BIN1 EPRS1 COPB2 LRRC47 PYGL ACOT13 SLC4A10 RCN1 DHTKD1 EXOC2 C5 OXSR1 PCCA ADSL SERBP1 LAMA1 UROD PFN2 ALAD ANXA11 EFTUD2 ALDH4A1 COL18A1 ACO1 EMC1 NME2 OGT DDOST EMC2 FGG AK3 GATD3 MATN4 TRAP1 NDRG1 QARS1 PLOD1 SNTA1 RAB18 PLS1 SOD1 PSMD7 OAT CRIP2 CLUH CA12 CLIC1 SNRPB CCT8 CFL2 PLLP MBP ETFB AKAP12 ATP6V1A GDAP1 HNRNPU PTPN11 UQCRC2 RCC1 PLBD2 GPX3 NIPSNAP2 MYBPC1 PDIA4 HNRNPL CKM RPL19 LMF2 NIBAN2 AIFM1 OPA3 FGB PRDX5 CA2 SUSD2 H1-2 VSNL1 VAT1 PTPN6 PSMD3 AMACR ITGB5 NQO1 UBA6 PPIB PSMA4 A2M IPO11 ABAT C1QC PRPSAP2 SUCLA2 PANK4 PSMA2 POFUT2 RALB NCAM1 HSD17B2 FTH1 TPD52L1 SLC25A11 AFG3L2 PHGDH SRL CAPN2 CARS2 CANX GNAI2 CRYM ABHD10 SACM1L CMBL AK2 SRI DNM1L BCAP31 ARHGAP1 MLEC FBXO6 ECHS1 DAGLB RRAGA STAT3 APOH MDH2 TMEM33 UQCRQ EPYC AGL STIP1 CCT4 CD68 RPL30 MYH7 TMX2 STK39 LTA4H MMS19 FSCN1 SLC7A5 KCNAB2 STX1B KIF5B PSMB3 PEPD ANXA6 OGN SDHA NUP205 MAPRE3 ASPA HACD3 TTC38 RARRES1 EMC3 AARSD1 QDPR NSFL1C OTOG COL5A1 EPDR1 NPTN ALCAM PADI2 PRKACB SEC61B SUMO2 CAVIN1 TPM1 SCFD1 RBBP7 PPP1CC YWHAH COX6B1 KTN1 TLN2 PCBP2 HSPA1L MRC2 CHMP6 ROCK2 SLC27A1 DHX9 PSMB6 PDK3 MYOM2 IARS2 IQGAP2 LYPLA2 SLC25A10 SLC29A1 DMD APPL1 NDUFB4 LETM1 MYH10 APOB CP DYNLL2 PHEX PALD1 HSP90AA1 SYNE2 ARPC4 TUBB4B LONP1 ALDH7A1 MYOM1 SLC39A7 CLTA ALDH9A1 PGAM2 PSMD11 IMPA1 NUP93 PCYOX1L FAF2 CLU TIMM50 NDUFB3 RAB1B IDH2 CSTB DNM2 SPARC CASK NUCB1 AKR1C1 MYL3 SPTAN1 TOMM70 CAND1 ITIH4 ACSL6 HSPH1 APOA1 P4HA2 ERAP1 MAT2B ITIH1 LRP1 SYNCRIP BPNT1 ACSS1 HSPA2 CAV1 PTK7 NDUFAF4 PGK1 CTNNA1 RHOT1 BDH1 HIBCH ANXA1 TUBB TMED1 VCL RAB2B NAPB ITGAM SEPTIN5 CORO1B RAB6B ITGA1 CAPG GANAB CNN2 SCCPDH TMED9 CA1 RPS15A FERMT3 GRB2 PHB1 FYN ESYT1 YARS1 ABR ASPSCR1 UPF1 MOGS ACTBL2 GPD1L UFSP2 FMOD GSTA4 ACOX2 MYL6B PON3 UAP1 RANBP2 PDXP GALM IGSF8 DPP3 ADGRE5 PSMB2 EPS15L1 FADD RPL23 CD81 USP5 PDCD6 ERO1A SEPTIN11 PEF1 RPS20 UBA1 STX7 SAR1A ARPIN SF3B1 SEC24A CNDP2 DPY30 CDIPT SUGT1 PC CAPZA1 ATP1B3 PSMD13 CYRIB SYPL1 ERP44 ME3 PGM2 RPL13A IQGAP1 RAB6A COX6A1 PSPC1 FIS1 AP2A2 IGHMBP2 COXFA4 PRDX1 DSTN TAPBP NDRG2 APOC3 NUMA1 RPL35 PFKP FLNA RAB7A NCLN CPNE1 CALB1 PRPS1 NDUFS2 EGFR TBCD ACAN FKBP14 KCTD8 DPYSL3 UGDH APIP SRP68 PDHX ARHGAP22 DPP4 HSPA4L CYFIP1 SMYD1 HEXB SARS1 FBXO44 CENPV OXCT1 DCTN1 ACTN1 NAPG RPL18 KNG1 COL14A1 PON1 SPTBN1 STT3A DCTN3 COL6A2 JAM3 LMNB1 CDH1 HYOU1 TNC ACSS3 CD109 MTHFD1 PMM2 SH3GL2 CD9 YWHAB ENO3 SNAP25 MACROH2A1 RAB1A HNRNPAB GDA SLC2A1 CYB5R1 GOT2 TMT1A PTGR2 DYNC1H1 SQOR RPS9 KLKB1 ANPEP EFHD2 SCARB2 TAGLN3 TUBA4A ANXA5 NHLRC2 PPP1CA JUP TRPM4 NELFCD IARS1 PPP3CA PABPC4 NT5C2 HNRNPF RNPEP PRPF19 TUBB3 RACK1 ACADL GFUS GPI PDIA6 LGALS3BP MYH3 NEFL EPB41L2 CUTA NDUFA5 HSPG2 LPCAT4 SORL1 ALDH5A1 SERPINA3 P4HA1 HDHD3 TNPO2 CYB5R3 TM9SF4 MMUT HOOK3 PRXL2A GTF2I GABARAPL2 COPB1 FAM3C SELENBP1 SEC23IP APOD F9 HSPA12A MTREX FLNC SERPINH1 ACTC1 CPN2 GFAP CMAS SOD2 UQCRB TPD52 CLTC CASQ2 ACTA2 TXLNA MTARC2 ARPC5L ACTN4 SNRPD1 COL4A1 ARPC1B CEACAM16 SPR APRT SELENOI SNX27 PTER NDUFB6 TARDBP PRPF8 MMAB DYNLT3 FBLN1 IAH1 CSPG4 MYH1 CPPED1 FDXR INA TUBA1B HIP1 PSMC1 SF3B3 MVK SLC25A12 FAHD2A ROCK1 ACSF2 HK1 MYL2 PLCB3 CALD1 CPT2 PGD ATP5PO FBN2 MECR TKT VAT1L LMNA PPA2 IMMT PPA1 UQCRFS1 EPHX1 ACAD8 ALDH3A2 TGFBI H2AZ1 LAMA5 CRMP1 SEC24D CLYBL HIGD1A AP1G1 BASP1 INPP4A SCN2A MOB1A CTNNB1 IGFALS UQCRC1 PTPA DDAH1 UGGT1 MARS1 TFRC GLG1 HNMT PSMB7 SLC3A2 ADD3 PSMD14 PLS3 PSMC2 FUS CADM3 TECTA RSU1 APEX1 GNPDA2 DES BGN GSTK1 XPNPEP2 CUL1 KDSR ANXA2 PLOD3 RUVBL2 ANXA7 PRKAR1A PRPS2 LDHB XPO1 ATP6V1B2 HNRNPR SERPINA6 EHD4 PSMD8 MTPN NDUFB10 CUL5 P4HB MACF1 CCT3 SSR4 SEPTIN9 PYGM TNNT3 LRRC59 ZNF654 ITGA7 PSMA5 LNPEP ACOT7 MAPK1 CACNA2D1 BUB3 TPI1 COL1A1 SSR1 LPP ALDOA TSFM SFXN1 DERA PLXNB2 PCYT2 DDB1 GLTP RAP1GDS1 RPL29 MYO1D MTCH1 PSMC5 CALR CNN3 RAB5B CLEC3B SUN2 HADH DTD1 SNCA TMED7 LIN7C TUFM DCPS PCBP1 GSR GSTZ1 RAB21 ASL GUK1 ECI1 PRDX6 VPS26A LAMC1 SDR39U1 MYOZ1 C1S COX5A ZPLD1 LUM ENTPD1 MRC1 ATP1B1 RPS6KA5 CTNNA3 ANKRD13A CSAD CRYL1 S100A9 MYH13 ACSL3 CHID1 PI16 CDH13 GALK1 MSH2 LYPLA1 PHF8 MACROD1 LAP3 TPM3 FGA IBA57 THOP1 VPS29 CNP RPL13 PRKCSH NEDD8 DYNC1I2 RPS12 KERA PSMC3 FAM234A USP7 ENAH AK1 FCGRT NCKAP1 CPM ATP2B1 SLC25A13 OPA1 TAX1BP3 AGT VARS1 CD34 DDX21 DYNLRB1 MGLL TXNDC5 H1-0 SLC44A1 PPM1F PTGDS XPO5 FABP5 NHEJ1 RPN1 TNNC2 PFKL AIMP1 COPE ETHE1 AGRN UBA2 NDUFA11 F2 MARCKSL1 SF1 EIF4H SAR1B ACTR1A AP1B1 HNRNPA0 CS MT-ND4 UTRN ISOC1 ALDH6A1 AQP1 PNP APOE MYO6 ENO2 CTNND1 COPG1 STK38 COL6A3 ITPR3 VPS35L DYNC1LI1 SERPINF1 NDUFV2 RPS13 ADAM10 MAPK3 TSLIG3B ITGB1 FBF1 RANBP1 HSD17B12 ATP5F1A MSI2 MAP1A LAMP1 HSPA9 PHB2 ATP2A2 SEC31A FARSA PRPSAP1 PCYOX1 CYB5B PDGFRB MYBPC2 NPL DYSF SPTA1 CHP1 LVRN CUL4A ERLIN2 ALDOC GC SEL1L UBE3A MAPK14 CADM1 TPP1 DPYD SRP72 CTSH ACSF3 RAC1 ENPP1 ALYREF LRRC57 VAC14 CSDE1 ARL3 MPZ ATP5F1B CARS1 SPART KRT28 PSMB4 PRPH NDUFA9 PRDX2 BCAM ACY1 RNF123 ATL3 ERGIC1 NDUFS1 SEPHS1 NANS H2AC19 RAB11B EEF1D MARVELD1 PSMA8 COPA SCAMP3 RRAS G6PD NUP155 AKR1A1 ATP6V1H KCTD12 FN3KRP DBT TPM4 TSPAN14 RAB14 FARSB PFAS PGM5 UCHL3 MYO1B LXN KLC4 PUDP GMPPB LMAN1 VCP PSME2 AASS PNPO RPL10A PGLS ATP1B2 MIF PFKM PLIN3 RAB5A DPYSL2 RAB2A SCRN1 SEC14L2 CALB2 CREG1 CAB39 NSDHL STRAP RPS26 ERC1 CHMP4B ARPC3 TMED10 CPT1A TALDO1 GEMIN4 ME1 EIF3M TTLL12 STOM EIF2S1 VDAC2 BLVRB SDHB PVALB YWHAE HADHA PRELP AUH CUL4B NCBP1 LARS1 ITGA2 ITGAV SH3BGRL3 GALE HADHB PLEC SUCLG2 NDUFS7 SLC44A2 FKBP9 M6PR INPP1 CDKN1B DDX5 RAD23B SSB EEF1A2 MYADM SORT1 SH3GLB2 REEP5 TSN MEPE SNCG VPS35 AIMP2 THBS1 LTF NID1 GARS1 ARHGDIB ACTR1B PARVA GAS2 NDUFS8 SRPRB LCP1 SLC25A3 ELMO1 TNS3 TUBB4A USP14 CEND1 GNB2 CNOT1 CARHSP1 CTBP1 PLAA BAG5 ATAD1 ANXA3 APP BPGM SEPTIN7 NID2 CTSV ACAT1 NDUFA7 ACTA1 ACTR2 ITIH5 GBA1 TLN1 FLNB IBSP LASP1 MRPL12 CD44 RPL6 TMEM43 OCM ETFA SLC25A4 FH GLUL DLAT BCAS1 MYH11 ELAVL1 MAP1B CCT2 BSG DHX15 SEC23A SORBS1 NUTF2 LGALS3 TOR1AIP1 SUCLG1 SEC61A1 UGT8 GLO1 RPL15 NDUFA10 ACTG1 GDI1 KHSRP SEC23B GNAQ PGRMC2 EHD1 TRIM72 TAGLN PRDX3 RPL3 XDH CFD CLIC4 PGLYRP2 TTR GSTP1 SNRPB2 MRPL10 AHCY NAGA S100A1 COMT DPYSL5 HSD17B4 SERPING1 PDLIM5 NUDT5 FABP3 KPNB1 COL12A1 ENPEP GCAT ARCN1 AIF1L PTBP3 PAFAH1B3 STAT1 SMAD3 SLC12A4 TXNL1 DOCK1 RPS19 VTA1 NPEPPS ACADSB PSMA6 ACADVL ERMP1 COPS3 ACADS SNX4 PSMC4 GLRX RALA PSMA7 KYAT3 SAMM50 NPLOC4 THBS4 ISOC2 HGS CCAR2 FKBP3 F13A1 UBA52 ISLR DDX19B MDH1 GOLT1B S100A13 XPNPEP1 WARS1 ARF3 COTL1 COX4I1 ACTR3 GCDH AKT2 SLC16A1 RAB8B KATNAL2 IDH3A NIPSNAP1 FNTA KLHL41 ACTB DRP2 AOC3 DARS1 RNH1 ARHGDIA AEBP1 TPR COX5B HYI RAD23A PON2 COASY MAOB PSMD2 FKBP10 PA2G4 SRPX PPT1 VPS45 FDPS FERMT2 EEA1 CALU ITGA10 RRAS2 RBP1 SEC24B ADPGK CDC42 APOA2 OMD GRHPR NME1 HSP90B1 DDX17 IDH1 ME2 ATP5MK MECP2 ABCD3 ITPR1 NAGK UCHL1 ADK CIAPIN1 HSP90AB1 UFL1 MGST3 WDR1 PRKAG1 PPP2CA MCAM TAGLN2 ADPRS LANCL1 ANK2 VTN SERPINB1 ACTN2 ARL8A HSPA8 MYL1 S100B GOT1 RAB5C GNA13 ELAC2 PIGS CLTB PTPN23 NXF1 SGTA CRK TMEM245 NUCLEOLIN VDAC3 VAMP2 GSTM1 LAMA4 ARL6IP5 TRAPPC10 PGM1 PKM SERPIND1 EEF2 UGP2 HSPA6 MAOA ATP6V0A1 EMILIN2 TPPP3 NOC2L FBN1 LMAN2 TSNAX ABHD14B TSPO SLC1A3 CA3 SCPEP1 LRRC8A OSBPL1A CSRP1 MPI COX6C CTSB SNTB1 GNAS GNA14 DPM1 PPP1CB SOD3 RAB10 RPS14 REXO2 PHPT1 SIRT5 GNA11 PSMA1 GAA IVD EWSR1 DNAJC10 ACP5 ARSA MME DNPEP TUBB2B TXNRD1 AKR7L GSTM3 ITGB4 PLP1 HNRNPM MYH14 ABCA9 RPL7 KRT19 SPARCL1 SCFD2 SLC12A2 SURF4 COLEC12 RPL4 TPP2 PPP5C AP2A1 MAT2A SEPTIN8 CTTN COL2A1 TOMM40 FKBP2 ALDH18A1 TMX4 SORBS2 TST BCAT2 CAPNS1 UBR4 CTSD PSMD5 HSPA4 CNTN1 STMN1 PDIA3 MYL12B RTRAF TIPRL SNTB2 GNAI3 USO1 NDRG4 FHL1 PYCR3 CTHRC1 KARS1 GNPDA1 HMBS FKBP4 SERPINB6 CNTFR CRYZ FUBP1 ATP6V0D1 CCT5 RPN2 GSN EHD3 PPID SNRNP70 HINT1 PABPC1 EZR PCCB P3H1 ABHD11 RPS6KA1 HRAS SH3BGRL2 RARS1 NAA25 GCN1 STARD10 ATP5F1D NDUFS3 SDCBP CDS2 ALDH2 SERPINE2 IDH3G ARPC2 NQO2 TMOD1 PICALM XPO7 TNPO3 PITPNA FETUB DECR1 OTUB1 SLC4A11 HPX FLOT2 ACAT2 OGDH TARS1 ALDH1L1 ZMPSTE24 LGALS1 FOLR1 PFDN2 VNN1 CUL3 CYC1 DAG1 LAMB1 AP2M1 SDHC YWHAQ S100A11 HEBP1 SLC25A22 PPP2R2B NAPRT GNPNAT1 S100A4 CNPY2 FAM114A1 DDX39B SIRT2 PYGB BDH2 GPD2 ARVCF ILK KPNA4 PCOLCE ACLY DBNL TPBG PDXK SEC22B SERPINF2 RRBP1 PPP6R3 STT3B RAP1A FOLH1 PIGT NDUFV1 ISYNA1 TMED4 APEH CFI PSMD6 CFB ITGB3 ITGA8 ATP5PD IDH3B HEXA GPLD1 ESD RAB8A SLC26A2 PDHB UBQLN2 LAMB2 SND1 CAPZA2 PLCD1 USP4 PSMD12 RPTOR CAPN1 TMED2 MFAP4 VBP1 ADH5 APMAP CBR3 CKAP4 PGAM1 NRBP1 TOLLIP KDELR2 ADD1 TJP1 HDLBP HNRNPH3 ILF2 GSTO1 CUL2 SFN DNM3 PSMB1 PSMB5 COL11A1 CTNNA2 SIGMAR1 CCT6A EHD2 LCMT1 HSD17B10 RPL14 FN1 NIT2 PMP2 ITGA6 C3 SNX3 SCLY HRG PREP LRP3 OLFML3 ITIH2 NIT1 HIBADH SMC1A TKFC POSTN ATP5PB CLPTM1 EIF4A2 MSN MYL11 ACAA2 PSMD1 COL6A5 MAG DNM1 PALS2 PTBP1 ITIH3 HEBP2 DCTN2 NUDT21 NNT SLC25A5 XPOT OLA1 ACADM RPS7 EPCAM EEF1G DBI ASAH1 TRIM2 TPPP PSME1 TCP1 ATP5F1C ECPAS PSMA3 RHOA SOST GBE1 EPB41 NDUFA2 MYBPH STXBP1 GPX7 MYH8 PTGIS RAB35 CKB ERP29 PHOSPHO1 ANXA4 BPHL CADM4 FASN F12 RUSF1 PDPR NCDN YWHAG LDHA CORO1C PLTP DDAH2 NIF3L1 SLC4A1 KLC1 RPRD1B ECHDC2 TWF1 ECHDC3 RDX HNRNPD ATIC RPS5 PARK7 PLXDC2 CHAD LPGAT1 AKR1D1 TOM1L2 TWF2 AIP RPA1 GDI2 PGM3 FLOT1 NAPA ANK1 SNRPA1 ATP6V1G2 EEF1B2 HDDC3 COL11A2 BLVRA

Column: PMIC-25-e13977-s004.xlsx-Guinea_pig_Perilymph-Unnamed_2
Genes (1107): THBS4 VPS29 XDH SCRG1 ALAD GSTP1 METTL16 NFASC SUMO3 CPN1 ANXA2 FASN G6PD CDC37 KRT14 NRXN3 CCN3 CHORDC1 KRT24 AARS1 PGAM1 MAPK1 APP ANXA1 ARF1 HESX1 C8B UBE2N XPNPEP2 PKM PDE2A RPS3 RBP1 TALDO1 ANXA4 STC2 HRG CRABP1 ERP29 C6 HSPD1 TGFBI SGTA COPA GPR37 PNPO BPIFA1 NUCLEOLIN CEACAM16 H1-2 GOT1 FAP AP1B1 HSP90B1 CLSTN1 FABP4 SND1 RBMX APEX1 TPM4 EEF1A2 ACAD8 CORO1B PCGF3 PCP4 FBLN1 AKR1D1 HSPG2 DDB1 PRDX1 APLP1 RAB11B SPARCL1 OGN PDXK SH3BGR EMILIN2 ITIH4 RAB7A RDX NEFL LXN DAZAP1 NEDD8 NAGK MFAP4 MGP MBL2 IGFBP5 AKR7L CPN2 PDYN ADAM22 SPTB EPB41L2 GYG1 BMP1 CST3 PLCD1 ALDH1L1 CLEC11A PSMB1 SMC6 CNN3 NID1 NCCRP1 PRKCSH RAB6B THOP1 AP2M1 DYNLL2 CADM1 S100A13 TUBA4A ADSS1 RPUSD3 ARPP19 TBCA RPL6 SH3BGRL3 DSG1 PPID TNNC2 RPL3 PGLYRP1 THBS1 PRPSAP2 PSPH EHD1 ALDOB KLKB1 DUSP14 AAMDC BPGM CA1 FDPS NEO1 DDX17 LDHB ITM2B CDKN1B PSMB6 F13A1 ARPC2 PRIM2 ABCE1 NCAM2 SORBS2 RPS14 CIAPIN1 CLTB TUBA1B YWHAZ FHL1 CAPN2 ATP5F1A SAE1 ANXA7 C1QC TXNDC5 ECM1 ACTR1A C7 FAM151B PRMT1 PDIA3 EHD3 RIDA SULF2 HNRNPAB CCN2 NQO1 CALY LRG1 EPYC ATP2A1 ILK COMT CRYM PCMT1 SCG5 CALD1 PHB1 FABP5 SCG3 APOA2 PPP1CB SEPTIN9 SKP1 PLEC ALDH9A1 CLIC1 APOE RPL13 ALCAM ECHS1 IMPA1 HEG1 GDA CST6 RELN VPS35 GLO1 PIN1 LGALS1 PEA15 ANPEP ADK PGM5 PSAP GOLM1 ADH5 PPP2CA PTPRK SCG2 LRRC15 PRKDC DDI2 SORD CCT6A VNN1 PCBP2 RAB1A YBX1 PSMD13 ACP5 S100A4 NID2 FN3KRP COPB2 APOD CTSB RPS27A CFL2 APEH S100A11 CKM ADCK5 SLC3A2 PICALM NIBAN2 TSN DNAH7 IGFBP3 PROC CACNA2D1 PNP MRPS31 ALDOC RSU1 MTPN NAPA ASS1 ZNF185 PAFAH1B2 GNAI2 NPEPPS PRDX2 CMBL GPLD1 UGP2 ARPC3 HDHD2 CRYZ ENO3 HSPA8 PSMA1 BLVRA FOLR1 PON1 TKT PTPA DPYSL2 HYI F11 KRT39 C1S COPS8 FBP2 SERPINA6 SDF4 LMNA CD55 ESD TXNRD1 CARHSP1 RPL11 STOM TWF1 OTUB1 KRTAP11-1 RPL22 ANXA5 PSMA4 ARG1 AGFG1 PSMA6 MIF SPTA1 UBQLN1 EEF1D PADI2 GBE1 OPCML ARPC5 INA GALK1 GRHPR FKBP3 DARS1 RPLP2 PAFAH1B1 NAMPT PLPBP CLTA VBP1 S100A9 OMG ASPA GNB2 DAG1 C4A RAB14 UBE2O PSMC2 MPI ADSS2 PLOD1 UBE2K CA3 GALM SEC23A TUBB CTSS PADI1 PSMB7 PSAT1 ARHGDIB COL2A1 COPB1 AP2A2 CDH13 KRT1 DBNL PLTP F9 CAPN1 ATP5F1B LUM ACTG1 ASRGL1 PHPT1 AFM DECR1 TTR HERC4 PYGB UBE2V1 PEPD ITIH2 CSPG5 TPM3 LYNX1 AGO3 GSTA4 AIP NDRG1 PGK1 COPG1 PGM2 ADD3 UFM1 ANK1 ACAT2 STAT3 ACP1 BLMH PITPNA ACTR3 LYG2 DPP3 FETUB C4BPA PRDX6 SUCLG1 CAPG CHAD HBB NTRK2 ADI1 LAP3 PHGDH SCPEP1 TMEM245 SLC25A5 TMEM132A GPNMB CTTN GCLC FBXO2 SHMT1 ADGRE5 DES FAH EMB TNS1 CSRP1 PRPS2 GDI1 F12 CALM2 DMTN RTRAF NHLRC2 IGSF8 LZIC BASP1 UGDH PIP MMP14 FGA RBP4 RAD23B BKGD NPDC1 P4HB HSPA2 CAPZB ENSA PPM1A OTUB2 NQO2 PRDX5 KCTD12 PCSK1N LSAMP ERAP1 ACTR2 CLTC KHSRP FUBP1 NPTXR CPB2 ARSB FGB CD44 JPT2 HNMT LASP1 ERH MYL6 GPD1L MYL12B NDRG2 VPS26A PFN2 SEMA7A GNPDA2 TAGLN2 QDPR GFUS NUCB2 SCRN3 GPS1 NAPRT MYL3 PAFAH1B3 LTBP4 EHD2 COTL1 FERMT3 PSMB5 LTF ALDH7A1 CNTN2 GPR37L1 RUVBL1 GSS TUBB4A CCT2 CLSTN3 PGM1 GMFB MYH6 PSMD12 IDH2 NPC2 SLC2A1 PITHD1 OSTF1 PDXP ACLY NUTF2 MYL11 CNP COL11A2 RPSA GPI LGALS3BP LANCL2 RBBP9 PRPS1 RRBP1 RGN CD109 C5 GSTM3 ABAT RPL12 CCT4 CPQ GOT2 BLVRB PCOLCE DCPS HNRNPU LPP NRCAM ADIPOQ FBF1 KRT5 PTRHD1 HSPA4 C8G YWHAH TUFM A2M PIGR RPL8 PTER UROD PAM HEXB DPP4 ARF5 RNH1 VTN APLP2 LCP1 YAP1 ACO2 DDAH1 PTPRZ1 HDLBP FKBP4 SIRT5 AHCY CSAD AGRN FSTL5 CCS CNTN1 CHL1 OCM GEMIN4 ACTA1 TFG GSTM1 MAPK3 RNF123 ADD2 AGT PCYOX1 GPX3 HNRNPF CKB KRT35 STMN1 RGMB NTM EPRS1 HSPA4L UBAC1 COL12A1 KRT84 CDC42 BCAS1 TAX1BP3 PLBD2 HSPA12A UBXN1 TIMP2 SPTAN1 HAGH DSG4 ARAP2 HSPA9 SELENBP1 AEBP1 IGF1 PSME2 PDHB PSMD6 LANCL1 PPM1F ADAMTS1 KRT75 SPARC PDCD5 CTH DHX9 SLC4A1 SPP1 KIF5B IDH1 XPNPEP1 RPL35 SCLY PSMC6 KYAT3 PUDP VCP PSMB2 PSMD7 QSOX1 TTC38 DDX39B TMSB4Y ACTN3 SEPHS1 ACTN4 RPS5 CLMN LYPLA1 FLNB AFP CRK USP5 RPS23 PYGM SNX2 VMO1 SERPINA10 GANAB GPD1 NEB CHGA WARS1 ASPG BDH2 MMP13 RCN3 EWSR1 ITIH1 IBSP CAND1 AKR1C1 TSC22D1 IQGAP1 SCN2A ACTR1B SERPING1 UAP1 CNDP2 FABP3 PRPSAP1 MYO1C KRT4 PSMB3 CD99L2 SRI CNBP COL5A2 CRABP2 ELOB NRXN1 TCP1 DNM2 MAN2B1 CRKL YBX3 EPB41 VSTM2A TXNDC17 MDH1 PFKM DNPH1 PSMD3 RPL23A DHCR24 GDI2 AFG1L TUBB1 CLIC4 CFD S100B CDH2 CLEC3B ATOX1 CS TMOD1 PRDX4 CCT8 AK1 RBBP7 PDIA4 HSPB1 TUBB2B MPZ BGN SLC25A3 GSR PLS3 NAP1L1 DPYSL3 PSMB4 OMD XPO1 PRSS38 C2 CP RTCB CALB2 GM2A F2 UBE2I AKAP12 EEF2 PSMA3 MYO6 AKR1E2 RPL4 GC PSMC1 GUK1 PSMA5 NCAM1 PFAS WFIKKN2 FKBP10 SERPINF2 EFEMP1 PPIB CTNNA2 RANBP1 OTOR AGA MAP4 VASN AHSG YWHAB QPCT KATNAL2 SOD3 FN1 COCH NAXE UBA2 CTBP2 CAPNS1 VCAM1 CADM3 PTPRG SFRP4 IGFBP2 PPP6C MIOX C1QB KLHL41 SUSD2 CDSN PRDX3 UCHL1 GLTP VAT1L HPRT1 FH SERPINH1 COL14A1 COL1A1 VCL CALU ATP6V1A ILF3 EZR MAT2A GMPR2 HMGB1 WDR77 MYL1 USP4 CYGB GMPPB SNCG LRP1 NEGR1 ACTN1 HNRNPA3 RBBP4 YWHAG PKP1 PSMC5 IMPDH2 PRKAR2A CAPS IPO7 SERPINA3 KRT27 AKR1B1 CFP RO60 PSMD1 INAFM2 AZGP1 YIPF3 TUBB4B MSN BCHE PRKACB FOLH1 TPM1 CD93 HINT1 COPE RAB10 PPA1 ARPC1B TPD52L1 NUCB1 PSMA8 CSRP2 SNX1 KRTAP16-1 NIT2 EIF2S3B ENPP2 KRT19 SFN PENK CUTA EIF1B PSMD4 BCAM UTRN PFKL NUDCD2 HEBP1 ARHGAP1 CAPZA1 PPP1R1A B2M NIF3L1 IGFBP7 LY6H ISYNA1 PTBP1 RAB5C EIF6 MBP ADA PSMA7 ADSL VAT1 HEBP2 HMBS GSTO1 ANXA6 ARPC4 SNX27 MT2A HINT2 SERPIND1 C3 RPS26 CNMD PTGES3 TPI1 FSTL1 ENO2 HNRNPA2B1 TJP1 LSM2 TBCB CRYL1 GLRX KRT82 VGF PGD NUDT5 NAXD ADD1 HSP90AA1 NAPEPLD BPNT1 PSMF1 PCBD1 WFDC1 C4BPB PSME1 YWHAQ TPD52 PFDN4 HSP90AB1 FSCN1 IGFBP6 PVALB F10 HSPA6 EEF1B2 PARVA ITIH3 AKR1A1 CD5L RPS9 CMPK1 PLXNB2 RARRES2 TWF2 DNPEP ACO1 PLXDC2 USP14 CCT3 MDH2 ABRACL PLA2G7 APOA4 ACE PDLIM1 POSTN HSPB6 WNT5A MASP1 EGFR APRT ATP6AP1 HPX APOA1 RNPEP PSMD2 SORBS1 FAM20C KRTAP7-1 COL18A1 NPEPL1 VDAC2 UBA1 DSC1 ACYP1 SWAP70 MYH9 COL1A2 CPPED1 CALML3 ATP6V1G1 COX5A RPS18 GNPNAT1 RPS3A DHRS11 CCT5 GAMT RPS27 ALDH1A2 TXNL1 C8A SEC13 PSMD11 BIN1 GSN ATIC PFKP FLNA RHOC CRIP2 PARK7 COL3A1 PSMC4 XPO7 OSCP1 SPR GGH DCTN2 PIK3IP1 PGP FERMT2 CADM4 IGF2 RAC1 PSMD8 COLEC12 KRT85 DYNC1H1 HABP2 COL11A1 HDGF CAD OLFML3 NANS PSMC3 APOC3 SEPTIN7 HPD PCBP1 CA2 PYCR3 GLUL KNG1 TST TWSG1 CPE PREP TCN2 RPL31 CALR PROS1 TPP2 NME2 ELOC JUP CTSC PABPC4 S100A1 TPPP3 OLA1 RAB5B PFDN2 HARS1 RACK1 DSTN SERPINA11 KPNB1 PGLYRP2 HBQ1 DDAH2 CTNNB1 FGG CNDP1 SNCA EFEMP2 SPTBN1 DYNLL1 FAM3C MST1 PGM3 EEF1G DSP CAPZA2 IGFBP4 RPL30 DKK3 ABHD14B ISOC1 CNN2 ATP6V1B2 TGM3 MMP2 B4GAT1 BCAN MAP2K1 KRT2 GART CYB5R3 CTBS F5 TLN1 IGFALS CDHR1 S100A3 SLC16A1 PDIA6 AHCYL2 NELL2 SCRN1 SERPINB1 APOH UCMA ARRB1 APOB SEC31A SSB LAMP1 PSMD5 SEPTIN11 CYB5A PSMD14 ANXA3 HNRNPD FBLN5 ARHGDIA SERBP1 CHGB RPL10A NSFL1C RAB2A NPPC ACTB CSTB PPP1R7 GMPR RAP1GDS1 SYNCRIP COL5A1 ISLR CRTAC1 MTHFD1 NHERF1 RPS12 RHAG LCAT STIP1 VSIG8 FMOD SOD1 PI16 LGALS3 PGAM2

Column: PMIC-25-e13977-s007.xlsx-Quantified_proteins_in_GP-Unnamed_1
Genes (1556): TBCD ACTG1 GDI1 LAP3 NCLN COL18A1 DRP2 CAPZA1 FDPS EPYC DSTN PPT1 DYNC1H1 ECHDC3 THOP1 ROCK1 HNRNPAB VPS45 NUMA1 DPYD ACP5 CHMP4B PTER SLC26A2 SEPTIN7 SRP68 NUP93 PGAM1 PALD1 TIPRL ETHE1 TAGLN2 STK38 ERC1 ENPP6 PCBP2 FGA SERBP1 HSPA8 LPGAT1 CA12 NIT2 LGALS1 ACSS1 EEF1G AIP RALB HPX TMEM43 ATP1A2 ADK SLC25A22 AP2A1 XPO1 YWHAQ CYB5R3 ERMP1 NME1 STRAP LRRC47 ACTN4 EPDR1 HPRT1 RBBP7 ITIH2 PPP1CC GPX7 PYGL ASL HIBADH UQCRQ MYBPC1 ALCAM ISLR CCT5 HDHD3 CSDE1 PSMD8 OMD RAB2B SH3BGRL2 HNRNPH3 ANK1 DYNLL2 KCTD8 HOOK3 SEC23A ACTBL2 KIF5B UBA6 ACO1 GFUS GNB2 PSMB2 SNRPA1 ITPR1 LETM1 ACOT7 LMNA MAP2K1 PARK7 CADM3 SNRPB OLA1 UCHL1 ISYNA1 EEF2 TPM3 MYL3 LRRC8A NNT GMPPB UBE3A SUMO2 PEA15 TPPP3 DBI PLAA RPL10A GANAB AKR1D1 FLNA PDIA3 AIMP2 BCAT2 RHOT1 EPHX1 DNM1L FOLR1 ITGB1 GALK1 EMILIN2 ETFA SNAP25 IBA57 EIF3M COX5B NID1 TARDBP PSMC4 MRPL10 USP14 CLIC1 ALDH6A1 GNAS EHD1 PCBP1 FH FERMT2 RAB18 GNAI1 LAMA2 ACAA2 FLNC TMX4 PLP1 SND1 CDH1 UQCRB HACL1 MAT2B FBN2 SOD1 VTN NDUFA7 RPS6KA1 ITGAM EEF1A2 ACTN1 ITGB3 PON3 ATP5F1D RPL19 COPA RPL30 CALU CLPTM1 RPL15 MBP PON1 SF1 PRDX4 AK1 CCT3 NPTN PRKAR1A TPPP JAM3 LRP1 PRKACB CHMP6 RPS5 UGDH HEBP1 MYH7 SUCLG2 APOA2 ALDH2 P4HB RPL13A PLXDC2 PNPO CFI ERP44 TXNL1 PDXP MAPK3 GNAI3 ETFDH SNRNP70 RNPEP CHID1 TOR1AIP1 PGM2 QDPR SERPING1 PIGT CACNA2D1 TPM4 ACSF3 PSMA4 TUBB4A HSP90B1 PSMB6 PGM3 HRG MAPK1 NAGA NSFL1C ATP5F1C VPS35L TNNI2 NDUFA5 UBQLN2 TUBB2B HSPA4L UQCRC1 RPN1 CRMP1 PSMD14 SEC24D SUN2 IDH1 PPP1CB GSTM3 ZMPSTE24 HSPA12A SEC24A MMS19 ADPGK CTSZ SPTB TRIM72 ANK2 PSMB1 SDR39U1 C1QC PLS3 ABHD10 NT5C2 INPP4A STT3B AKR1B1 MMUT COPB1 SNTA1 PFKP PPP6R3 BLVRA HYI CTSV CAT RAB6B FAF2 FADD ALAD FABP3 SPTBN1 COX5A SIGMAR1 AP1B1 DCPS COL1A1 GARS1 CYFIP1 DAGLB PKM VPS29 MYBPC2 USP4 AKR7L PDIA4 TXNDC5 MTCH1 PSMA1 CBR3 PRPF8 G6PD AHCY GCAT SCRN1 RAB5B EMILIN1 MYO1D TMED10 TNPO2 RHOA STMN1 CYB5B DDX5 PRPF19 DYNC1LI1 COASY HSD17B12 LDB3 PPID MAOA NME2 NOC2L PLTP DERA SSB VAT1L FKBP9 TAX1BP3 F12 NDUFV2 ARHGDIA SPTA1 ATP6V0D1 HADHA SNCA ASPA FBXO44 LGI3 COPE FASN GPX3 RPL6 RPS9 FNTA AKR1C1 ANXA6 OSBPL1A SELENOI ENPEP COL11A2 TOMM70 RPS12 HSPA2 RPL14 CNDP2 ANPEP ACTA1 ACTB MAP1A CAPN2 LANCL1 SPTAN1 ALDH9A1 SNTB1 HSD17B2 LVRN GNA14 SOST XPNPEP1 PSMB4 PSMC3 CTTN NIT1 VAMP2 FN3KRP TPP2 SLC39A7 GRHPR NAPA UBA2 PDCD6 PANK4 HSD17B4 PLIN3 UQCRC2 SCN2A SF3B3 MYOM1 MIF ATP6V1A GNPDA1 CALR KPNB1 ILF2 CAPZB ALDH18A1 PPP5C ARPC4 PSMA8 NUCB1 GPD1L FKBP14 NUCLEOLIN RUSF1 ACTR2 ECI1 ACOT13 KCNAB2 MECR SNX3 RPS26 SLC25A5 TMEM245 PLOD2 IGHMBP2 CALB1 HSPA1L PPP2CA PSME1 PUDP TSFM NEFL KYAT3 VCL TNC KLC4 FLOT2 CASK C5 GOLT1B SEPTIN5 TMED1 ACADS IGFALS PRPSAP1 MYADM NAA25 ITPR3 SGTA CTNNA2 MACROD1 ATP5F1A GNA11 RPS7 PSMA6 TSN TNNC2 ARVCF HSPG2 MGLL AMACR FARSA SMYD1 ME3 CYRIB UGGT1 COL4A1 PLBD2 BLVRB CTNNA3 SLC4A11 BDH1 SOD3 PMP2 NQO1 ABCA9 TUFM GNA13 MYLK ILF3 TAGLN3 EWSR1 CLYBL MYL1 LTF IQGAP2 TECTB DARS1 MSH2 HEXA RAB2A A2M SCFD2 PSMB3 PLLP EMC2 PI16 RAD23A APMAP FKBP4 PADI2 TMOD1 XPNPEP2 KARS1 HNRNPA2B1 RPA1 SAR1B OCM SLC25A10 GALM ASPSCR1 NSDHL ALDOA LAMC1 UBE2K APOH C3 MYO1C PCYOX1 ARPIN TGM2 LSS GCDH SDHB ATP6V1G2 BGN ECHS1 ACTR3 PAK2 ERLIN2 MYH13 RDX ITIH4 COL6A5 AKAP12 OPA1 DTD1 PLEC VAT1 MLEC MYH14 SLC7A5 PSMD12 SYPL1 HSPA4 DYNLT3 MMAB FUS RARS1 CNP TGFBI MYL11 CNN3 ANXA4 SUGT1 MT-ND4 UFSP2 INPP1 COL11A1 RAB21 PHF8 MACROH2A1 TARS1 MRPL12 RAB1A RAB6A GDI2 COXFA4 DNM2 ENO2 PPA1 SRL PGLS CARS2 RAB14 CD109 SOD2 IPO11 SYNE2 RPS19 PHB2 SELENBP1 LONP1 RAD23B PCYT2 M6PR PPP1CA GDAP1 TAPBP NDUFA11 APEX1 OGT ATAD1 GPD2 ANXA1 MYH8 CD34 SLC44A2 AK2 GLG1 S100A13 ILK ANXA11 COTL1 MYOM2 PGRMC2 FAM162A PFKM IQGAP1 TNS3 RSU1 HINT1 SRP72 APOE DLG1 KLHL41 PSMA7 CLIC4 MAPRE3 DCTN3 PSMD6 OGN P4HA1 MAP1B DHX9 POSTN RUVBL2 FLNB DDX39B PABPC1 TSLIG3B COL14A1 PRXL2A PTGIS SLC16A1 PDXK GABARAPL2 MYL6B EEF1B2 DNM3 RALA LARS1 DPYSL2 TMED9 RPS6KA5 CRK CCT2 ANKFY1 VCP CALD1 UPF1 FN1 HSPA9 HEBP2 RBP1 SLC27A1 LCP1 MVP FBN1 NUP155 ENTPD1 KCTD12 NDUFA10 ALDH3A2 POR SPR RCC1 ACO2 ERAP1 RPL29 PPA2 KRT28 SERPINE2 CCT6A ECPAS CCT8 SUCLA2 TUBB3 FCGRT STARD10 RRAGA ANXA7 COX6C PFN1 HACD3 DHTKD1 KERA MGST3 KATNAL2 VNN1 TCP1 PSMA3 SEC61B SEPTIN8 GSTK1 COLEC12 IARS2 YWHAG ACTA2 YWHAH LDHB VBP1 GSTM1 PLXNB2 CDC42 AGL AGRN HNRNPM CAND1 CRIP2 ALDH1L1 ITIH1 GSTA4 HYOU1 GNAQ AIFM1 DNM1 CD81 VAC14 CD44 NCBP1 PTPN23 MARVELD1 ATP6V1B2 HIBCH NPEPPS CTSB SEPTIN11 PAFAH1B3 CPM ADH5 BROX SORBS2 ATP1B3 PPP3CA ACY1 ITGB4 ARL3 INA TPR PPP2R2B CAPNS1 LDHA STX1B DDX19B PHEX KRT19 CORO1B FSCN1 STAT1 OLFML3 PSMD7 PHPT1 RNH1 HNRNPU KDSR CASQ2 HSPH1 NANS LMNB1 PRKAG1 HNRNPA0 ACTR1A ATP2B1 RARRES1 MYH3 PRDX3 CRAT EXOC8 BCAS1 PSMD11 IGSF8 CYC1 TPD52 HNRNPD NDRG2 USP7 ARHGAP22 FETUB BPNT1 PSMA5 TECTA DPYSL3 ACSL6 NDRG4 GLRX SERPINA3 ACAT1 ABHD14B RAB1B HEXB MYL2 HDDC3 TM9SF4 VARS1 TRPM4 F13A1 SPARC PLOD3 PVALB FDXR RPN2 GBA1 ADD1 VTA1 ABCE1 COPS3 ACAD8 SRPX FGG TTR NUDT21 CTNND1 CA3 ASAH1 TUBA4A DYNC1I2 PYCR3 YWHAE STK39 HRAS CTSD SLC29A1 FARSB CKB AKR1A1 SEC23IP AK3 TPI1 CHAD PIGS NDUFA2 HSP90AB1 FHL1 ZPLD1 LGALS3 PTPA PSMD5 SLC25A12 TMEM33 PDLIM5 EEF1D APRT AKR1E2 FYN ETFB PLCB3 GC HDHD2 RPS14 LIN7C CARHSP1 ATP5MK SLC12A2 RAC1 AIMP1 ATP6V0A1 DCLK1 ITGA6 GEMIN4 NDUFA12 APPL1 PTGR2 SAR1A EMC1 DPYSL5 USO1 ARHGDIB APOB ERGIC1 CLTB JUP CRYZ THBS1 SCFD1 CMAS EZR PSMB5 ANXA5 RPL4 EGFR HADHB PC REXO2 CSPG4 ACSS3 SARS1 PICALM PEF1 TFRC MEPE AP2A2 RACK1 NDUFS1 CDS2 SORT1 PTK7 DAG1 AGT PCYOX1L LPCAT4 PRKCSH CKM RPS15A MYBPH SCAMP3 SEC14L2 MARCKSL1 FGB ALPL OPA3 SIRT2 ACADL CKAP4 XPO5 HDLBP MARS1 PSMD2 TOMM40 PTGDS PGM5 APP CALB2 SEC31A ACTN2 SLC4A1 TRIM2 VDAC3 IDH3B EIF4A2 PSMD1 POFUT2 MCAM OTUB1 GNPDA2 SMAD3 MECP2 GSN MAG PHB1 LXN EEA1 SUCLG1 PSPC1 OXSR1 AFG3L2 ABAT RRBP1 YARS1 CEACAM16 CA2 LAMA1 AASS MOGS PDHB EHD4 PMM2 ENPP1 TLN1 FAM114A1 SDCBP COX6A1 EFTUD2 SEC61A1 PSMA2 ALDOC GRB2 TXLNA SYNCRIP CIAPIN1 CNTFR CORO1C FLOT1 GATD3 TWF2 CUL1 RPL23 TSNAX AQP1 ADAM10 ARF3 GOT2 COL12A1 NIBAN2 PFKL ATP1B1 ARPC1B ACADM HNRNPL PGAM2 CCT4 GLTP CANX NEDD8 STXBP1 COMT CYB5R1 CUL3 ATP1B2 ARCN1 CAPG NDUFV1 NDUFB3 SERPINF1 SIRT5 KDELR2 ANKRD13A STX7 SPARCL1 CLTC BSG CLUH STT3A PCCA LNPEP NCDN ELMO1 FIS1 PTBP3 STOM UCHL3 SFN EMC3 WARS1 ATP5F1B ACTC1 ABHD11 RTRAF LYPLA2 MTARC2 PADI1 ATP5PB RCN1 NCKAP1 SH3GL2 H2AZ1 FBXO6 PEPD UQCRFS1 NELFCD SEC24B XDH ADGRE5 ZNF654 SKIC8 PFAS ECHDC2 NDUFS7 HNRNPR ENAH MYOZ1 LASP1 LGALS3BP SNTB2 H1-0 ITGA2 CHP1 CAVIN1 DPP4 ATP2A2 ITGA1 S100A1 TNPO3 UROD LAMB2 ELAVL1 STIP1 BCAM DOCK1 NXF1 NDUFAF4 CA8 BCAP31 ABR PYGB ARPC5L FKBP3 COL5A1 LMF2 TUBB4B TPP1 LMAN1 SURF4 WDR1 PRDX1 ALDH7A1 PPIB MAOB SLC44A1 BAG5 SH3GLB2 EPS15L1 GNPNAT1 MYH9 PGLYRP2 AOC3 RPS20 LAMP1 FABP5 MAPK14 SLC12A4 PFN2 EXOC2 TUBA1B DLAT CARS1 FAHD2A ACADVL DPP3 DCTN2 GNAI2 QARS1 UBE2V2 CLTA CLEC3B PRPH BIN1 CRYM PLCD1 COPG1 CENPV MTCH2 COL6A2 GBE1 CPT1A EFHD2 DECR1 BASP1 CLU MYH1 FKBP10 DDX21 SEL1L KLC1 BPGM PON2 CDKN1B PRPSAP2 DNPEP MYH10 SCCPDH ABCD3 KLKB1 ROCK2 LYPLA1 HNRNPF OGDH HTRA2 OXCT1 ALDH5A1 DYSF UBA1 MYO1B UBR4 CTSH NUTF2 ISOC2 TWF1 CCAR2 COMMD2 TALDO1 CSAD FOLH1 NAPB PSMB7 KHSRP SSR4 FTH1 GTF2I SH3BGRL3 YWHAB APIP PNP SNX4 EPCAM SLC25A4 IDH3G NDUFS8 NIPSNAP1 TAGLN TMED7 NDUFA9 OTOG RAB5A AARSD1 ACOX2 MPZ NRBP1 F9 GSTZ1 ELAC2 NIPSNAP2 ME2 STAT3 IDH2 NUDT5 ALDH4A1 CUTA TIMM50 LAMB1 SLC2A1 PREP CSRP1 ARHGAP1 EPB41 MTREX DBT ITGB5 GSTO1 EIF2S1 GPI ACAN FBF1 CTNNB1 ACTR1B TOM1L2 NDRG1 GMPR PDPR PALS2 TTLL12 HSPA6 NQO2 GCN1 SUSD2 HMBS NDUFA6 PSMD13 NIF3L1 RAP1GDS1 CD68 PDIA6 CEND1 PRELP NPL NID2 PABPC4 FMOD GLUL ATP2A1 CPNE1 CA1 UFL1 SCPEP1 CNTN1 EPB41L2 PFDN2 LPP DMD TJP1 ACAT2 FKBP2 PCMT1 RO60 CUL2 PSME2 UBA52 LAMA4 BDH2 HSPB1 PRPS2 DYNLRB1 SRPRB ITGA8 RAB35 ARPC2 CTNNA1 ARSA HSP90AA1 COL6A3 EHD2 PARVA CPN2 TST ADSL RCN3 CADM4 PSMC5 PDGFRB LRP3 LUM COPB2 NAPRT RRAS2 TPM1 LRRC59 CAPZA2 CPPED1 COX4I1 GFAP SLC3A2 MFAP4 APOC3 CNPY2 PLOD1 HK1 SEPTIN9 GOT1 TXNRD1 ALDH16A1 SLC25A11 GAS2 CP CFL2 DDAH2 RAB5C AKT2 HNMT ENO3 CFB NDUFB10 PSMC1 ERP29 DBNL FAM234A NPLOC4 ACSF2 LTA4H ITGA7 RAB8A SSR1 RAB7A SNCG SACM1L KTN1 IMPA1 SNX27 DDOST IMMT DCTN1 EPRS1 S100A4 BPHL H2AC19 XPO7 ACSL3 CAV1 RPL3 CASTOR1 NHLRC2 SLC25A3 DES PTPN11 PGM1 PRDX6 XPOT CPT2 VSNL1 CS ACADSB UGT8 GLO1 SNRPB2 CTBP1 IVD SNRPD1 HADH ACE AP1G1 NHEJ1 SORBS1 ANXA2 TTC38 ITGAV LMAN2 DHX15 PCCB CNN2 MYH11 NDUFS2 TUBB RPTOR SDHC TMT1A APEH CDIPT HGS ANXA3 AIF1L DDX17 CHCHD3 TKT PA2G4 ACLY ACAD10 CRYL1 GDA OAT MTPN MTHFD1 CREG1 AP2M1 PTPN6 ATP5PD ADPRS ATL3 SERPIND1 SCARB2 HSD17B10 TMED2 RPL18 FBLN1 TMED4 GSTP1 DDB1 SMC1A TSPAN14 UGP2 SERPINB1 RPL7 CSTB S100A11 PGK1 MATN4 CMBL SEPHS1 PDHX TPBG PHOSPHO1 NDUFB4 P4HA2 VPS26A NCAM1 MDH2 THBS4 SCLY SEC22B ARL6IP5 PSMD3 NDUFB9 SORL1 CNOT1 ADD3 EIF4H GSR MRC2 CDH13 CAB39 VDAC2 CUL4B TPD52L1 PDK3 HIGD1A MME SRI RPRD1B MSI2 RAB11B MAT2A ITGA10 NAPG FUBP1 RAB8B NDUFS3 SLC25A13 SF3B1 COL1A2 ARL8A TMX2 DNAJC10 CTHRC1 MPI COX6B1 TOLLIP REEP5 MYL12B CFD BPIFA1 USP5 APOD PTBP1 PLS1 MSN RPL35 PITPNA KNG1 TRAPPC10 LAMA5 PRDX5 S100A9 PHGDH ITIH5 TKFC TRAP1 S100B ESYT1 MDH1 MRC1 SLC25A1 SFXN1 ARPC3 TNNT3 TSPO PYGM HIP1 APOA1 MYO6 PGD C1S VPS35 GALE NAGK LRRC57 TLN2 ALYREF MRPS30 MACF1 IBSP RANBP2 RRAS GLS AUH RPS13 DPM1 IAH1 DPY30 PPM1F P3H1 NDUFB6 ISOC1 SAMM50 SDHA RAP1A CAPN1 ME1 DDAH1 RPL13 ATP6V1H CUL4A RNF123 BUB3 SERPINA6 ERO1A ESD FAM3C LCMT1 NUP205 SLC4A10 GPLD1 COL2A1 SERPINB6 F2 H1-2 AEBP1 PRDX2 RAB10 CD9 SEC23B KPNA4 PCOLCE CUL5 GUK1 PSMC2 IDH3A IARS1 UTRN ATP5PO UAP1 ATIC SERPINF2 EHD3 CADM1 SERPINH1 MVK ITIH3 GAA RANBP1 SLC1A3 MOB1A
